Gene lists read by software from the paper's tables and supplementary files (Rummagene). Names were converted to human gene symbols, whatever the organism studied; row order is not kept.

Genes (11): CCL2 CCL5 CXCL10 IL10 IL13 IL17A IL1B IL2 IL4 IL6 MMP9
Column: 41409_2021_1254_MOESM1_ESM.docx-0-Unnamed_0; 41409_2021_1254_MOESM1_ESM.docx-3-Unnamed_0
Caption: serum biomarkers were not significantly different between the two groups at baseline (Supplementary Table **S1**)  Supplementary Tables

Paper: PMC8338548
